Paper: PMC11585958
Gene lists read by software from the paper's tables and supplementary files (Rummagene). Names were converted to human gene symbols, whatever the organism studied; row order is not kept.

Column: 12859_2024_Article_5989.nxml-Table_6-Gene
Genes (24): ME1, NEFL, TREH, SOX17, DEPDC1B, TMEM59L, KIF20A, TFR2, BTNL9, TRPM2, E2F8, SACK1A, YBX2, KCNG3, RAB42, CDH1, BARD1, PRR11, NMU, PRPH, LTBP2, VSTM1, MYBL1, PALMD

Column: 12859_2024_Article_5989.nxml-Table_6-Gene_1
Genes (24): RPL39L, SEMA6C, CES3, TCEAL7, ZSCAN10, MMP28, P2RY1, MYOM3, PPP1R9A, IP6K3, SLC5A11, GRIN2A, SLC6A11, APOBEC3B, IBSP, ZG16, MAL2, SEPTIN5, EPCAM, PAX2, PLD4, NDRG4, PYCR1, FA2H

Column: 12859_2024_Article_5989.nxml-Table_6-Gene_2
Genes (24): ARHGEF7, SLITRK5, ESYT1, XKR8, PTGDS, DQX1, DRP2, SGCA, PKHD1, COX7A1, PRXL2A, PBX2, NRN1, SLCO4C1, TRIM29, TARP, RABEPK, ST8SIA6, PXDC1, LRRFIP1, PRKCA, CKMT2, SLITRK3, SPINK4

Column: 12859_2024_Article_5989.nxml-Table_6-Gene_3
Genes (25): ADH1A, ADGRG7, RNF17, ESAM, GDPD2, PLAC9, CACFD1, UGT1A5, APOA2, CKMT1A, SSX4, CKMT1B, LRRC55, SLITRK6, SPIN1, CAMK1, CLDN18, GPRASP1, PHLDA2, SLIT1, SOX5, ERBB2, SBSPON, RDH16, NAXD

Column: 12859_2024_Article_5989.nxml-Table_7-Gene
Genes (10): BCL11A, SCUBE2, KIF20A, E2F8, AGR3, DEPDC1B, NAT1, ERBB4, TFF1, CA12
